Source: Rummagene, which extracts columns of genes from supplementary tables. Genes are given as human symbols even where the study used another organism, and not in the table's order.

Genes (5): BCR, CCR9, GAPDH, NCF2, PTPRC
Column: animals-16-00025.nxml-Table_2-GeneName

Paper: PMC12784939
